Paper: PMC10327905
Source: Rummagene, which extracts columns of genes from supplementary tables. Genes are given as human symbols even where the study used another organism, and not in the table's order.

Column: ott-16-515.pdf-2-Unnamed_10
Genes (5): EGFR, DLL3, MSLN, ERBB2, MUC1
